Paper: PMC3901701
Gene lists read by software from the paper's tables and supplementary files (Rummagene). Names were converted to human gene symbols, whatever the organism studied; row order is not kept.

Column: pone.0086446.s004.doc-0-Gene_Symbole
Caption: microarray analysis (Median LIN28 expression: 1.23 vs. 0.38, respectively; p = 0.011; Fig. 2A, **Table S4**)  The expression levels of 75 differentially expressed genes in good and poor prognosis gliomas. (DOC)  Click here for additional data file
Genes (65): ABTB1 AFF1 ALDH1L2 ANKMY1 ANO2 AREL1 ARID1B BRD8 BUB1 C6orf52 CAPN10 CASP10 CD44 CEP89 CPAP CYP3A4 DACH2 DCAF10 DDAH1 DDB2 DDC DIRAS2 DLEU7 DNAH1 EMP1 FAM124A FOS FOXP1 GABPA GCNT1 GJB2 GOT1L1 GPR107 GPR84 HMGA2 HOXA9 IL21R JUNB LIN28A MET MNMIP1 MSMB MYCL NCOR2 NEDD8 NOD2 NPVF NR1I3 OSR1 POLE PTPN22 PTPRH PVR QSER1 RFC3 SECTM1 SLC7A8 TBX20 TCF7L2 TRIM43 TWIST1 TXLNB UGGT2 ZFP42 ZNF292
